Paper: PMC6865721
Gene lists read by software from the paper's tables and supplementary files (Rummagene). Names were converted to human gene symbols, whatever the organism studied; row order is not kept.

Column: ol-18-06-6572.nxml--A_Genes_upregulated_specifically_in_AD
Caption: in SC; and iv genes downregulated in SC (FCSC<-4; PAD<0.001), but not in AD (**Table II**)  Downregulated genes in AD and SCGeneADCY8SOSTDC1SLCO1A2CHRNA2ODAMKRT79SYN2S100A12TGM1ANXA8L2SLITRK2DCCFGFBP2VITLPPR5VWC2NOS1HSPB3SEMA6DNTRK2SLC27A6CHRNA4EDN3NDRG4KRT4FEZ1ANXA8B, Genes downregulated specifically in SCMYH1PGCCHIASFTA2APOHCAPN9DPCR1FOLR1SFTA3C16orf89HNF1BSLC10A2NAPSACYP2B7P1MIA2CCL14.CCL15C4BPATDRD10AQP7FMO5NKX2.1SLC26A9SCGB3A1
Genes (57): MUC21 LIN28A SLC35D3 KNG1 UPK3A HOXD10 CT45A3 RGS7 LGALS4 TTR OLFM3 ADAM23 TP53AIP1 ZP2 GLTPD2 SOST TENM2 AMTN FOXN1 APOA1 GKN1 ACMSD PAX1 SOX10 GPR149 QRFPR TM4SF4 SERPINB2 TGM3 TMEM229A ADH7 FGA CNGA3 SLC1A7 CRNN TFPI2 FAM181B CDHR2 PHGR1 HS3ST4 NPTX1 SLC14A2 MUC5B TCHHL1 ETNPPL ALB LIPF CLDN22 ST8SIA3 SCGN BPIFA1 CT45A1 LYLDT1 COL25A1 FAM177B LMO1 CLDN19

Column: ol-18-06-6572.nxml--A_Genes_downregulated_specifically_in_AD
Genes (47): ANXA8L1 NTRK2 ODAM SLC26A9 KRT4 FMO5 CHRNA4 SOSTDC1 ANXA8 AQP7 NKX2-1 SCGB3A1 CAPN9 PGC KRT79 FOLR1 APOH SFTA2 SLC27A6 FGFBP2 TGM1 SLITRK2 PLPPR5 HNF1B NOS1 SLC10A2 S100A12 DCC CHIA HSPB3 SEMA6D VWC2 MYH1 VIT MIA2 C4BPA ADCY8 EDN3 FEZ1 NDRG4 MUCL3 SLCO1A2 C16orf89 TDRD10 CHRNA2 NAPSA SYN2
